Gene lists read by software from the paper's tables and supplementary files (Rummagene). Names were converted to human gene symbols, whatever the organism studied; row order is not kept.

Genes (29): BTG1 GPM6A DSCAM CD79B FOXP1 EPYC FLT3 FAM149A GATA3 BLM DMXL1 CNKSR3 FANCG CYLD ADGRG6 FGF6 DDR2 CDKN1A CCDC157 ARID1B CALD1 COA8 MIA2 CFAP53 ATP6V0E1 ASPH BAP1 EML4 ERRFI1
Column: 12672_2024_915_MOESM1_ESM.pdf-0-ABCA13

Genes (25): BTK BARD1 CALM2 ATP8A1 FUBP1 GIPC1 ESR1 GRB10 BMPR1A CDKN1B ASXL1 CDA DNAJB1 CTCF ENOSF1 CNOT8 AGAP1 CCDC18 E2F3 DDX19B ARID2 AQR FGFR1 FAS CHD1
Column: 12672_2024_915_MOESM1_ESM.pdf-0-ABCA8

Genes (30): FAM161A ASXL2 GLI1 BRAF CDKN2A FUS COL15A1 FMNL2 BCAS1 CYP2B6 AMER1 AR GREM1 C22orf23 AK7 ETV1 ATR ERBB3 ARID4A FGFR2 RIGI CTLA4 EBP CALR FAT1 ENSA DNAJC11 CDC73 CCND1 CHD2
Column: 12672_2024_915_MOESM1_ESM.pdf-0-ABCB1

Genes (27): ATRX C5orf15 ANAPC7 EP300 FBXO11 FGFR3 DNMT1 AKT1 GMEB1 ATG3 ETV4 CTNNB1 EED ARID5B CCND2 CDKN2B CHEK1 CDCA8 DEPDC5 COX18 GRIK2 BCL2 FMO1 ARAF BRCA1 FXR1 CARD11
Column: 12672_2024_915_MOESM1_ESM.pdf-0-ABCC2

Genes (29): GRIN2A GABRP CDKN2C CASP8 CPS1 FAM184B BRCA2 CTSC BCL2L1 EPCAM ARL13B ARHGAP26 EGFR FBXW7 ETV5 FMR1 CYP2C8 AURKA CHEK2 ERCC1 ANKRD28 CDH1 ATG4C FGFR4 DNMT3A DHFR AKT2 CCND3 GNA11
Column: 12672_2024_915_MOESM1_ESM.pdf-0-ABCC9

Genes (28): EPG5 BCL2L11 AKT3 AURKB ATIC CUL3 ARL4A FH CYP2D6 FNBP4 ARHGAP4 FGF10 CAST CHRM3 DIAPH1 BRD4 CREBBP CDK12 CDO1 GNA13 DNMT3B GSK3B GALNT12 ANKRD46 EIF1AX CCNE1 ETV6 ERCC2
Column: 12672_2024_915_MOESM1_ESM.pdf-0-ABL1

Genes (28): CEBPA EIF4E CXCL8 CBFB FGF16 BCL6 DARS2 GALNT14 ERCC3 CD274 CDK4 CIC EWSR1 DOCK11 C8orf34 ALDH5A1 ANO1 AXIN1 FLCN CRKL BRIP1 GNAQ ATM GSKIP EPHA3 ARL6IP6 FANCA DIAPH2
Column: 12672_2024_915_MOESM1_ESM.pdf-0-ACADSB

Genes (28): FLI1 AXIN2 FGF19 CLASP2 CXCR4 CD40 DAXX ERCC4 EXOSC8 GANC DICER1 CDK6 CAB39 DOT1L GNAS EIF4G3 CEP120 CRLF2 GSTA1 FANCC BCOR EPHA5 APAF1 ALG9 ARMC5 CBL FOXA1 BRMS1L
Column: 12672_2024_915_MOESM1_ESM.pdf-0-ACOT13

Genes (27): BCR GATA1 GPAT3 F3 DPP6 FGF3 CDK8 FLOT1 CEP290 DCHS2 CD74 CSF1R EZH2 ASB11 GSTM1 ALK ERG DIS3 FOXL2 CBR3 APC BRS3 FANCD2 AXL ELFN1 CYBA EPHA7
Column: 12672_2024_915_MOESM1_ESM.pdf-0-ACRC_G

Genes (29): DDR1 DLC1 EZR ALOX12B APOL2 ATP6V0A4 CD79A ARID1A GATA2 FGF4 ELMOD2 GSTP1 ASH1L CFAP221 BIRC3 CBR4 DPYD CSF3R GPC4 BTF3 B2M CYFIP1 ERI1 EPHB1 CDKL3 CLEC9A CACNA2D1 FANCF FOXO1
Column: 12672_2024_915_MOESM1_ESM.pdf-0-ADCY8

Genes (28): PIM1 NEDD4L HSD3B1 NAB1 RIC1 LRRC34 RPRD1A SANBR RB1 JAK1 ID3 PIGF PTPRJ MDM2 KTN1 PARP1 MAP4K3 POLD1 OTOGL PRKCI MYADM IL7R METTL9 NOTCH1 PDGFB MSH2 NSD1 RAD51B
Column: 12672_2024_915_MOESM1_ESM.pdf-1-GUCY1A2

Genes (28): NT5C2 MSH3 IDH1 PTPRS MITF LAMA3 RBM10 LYN PDGFRA PKHD1 HSPA1B PRKDC MAP4K5 JAK2 NAB2 PIK3C2G MDM4 IMPG1 NOTCH2 OTOS PARP2 RAD51C RICTOR POLE HLA-A MYB KIF5B NEO1
Column: 12672_2024_915_MOESM1_ESM.pdf-1-H3F3A

Genes (28): RAD51D RIPK2 PIK3C3 RBM27 MAPK1 INHBA KIT MSH6 MALRD1 HSPA4 RPTOR NAMPT NOTCH3 JAK3 PARP3 LATS1 IDH2 MLH1 NF1 PLCG2 MYC P2RY8 NTHL1 PTPRT POSTN PRPF39 HLA-B MED12
Column: 12672_2024_915_MOESM1_ESM.pdf-1-HAUS2

Genes (27): MTF1 MLH3 RIT1 LATS2 MALT1 RAD52 PURA RECQL4 JUN NTRK1 IGF1 INPP4A PRPF4 MYCL PARP8 NAPG NOTCH4 RRM1 HSPA5 KLF4 PIK3CA PPARG HLA-C MED12L PDPK1 NF2 PAK1
Column: 12672_2024_915_MOESM1_ESM.pdf-1-HAUS6

Genes (28): NFE2L2 PPP1R21 RRP1B PLEKHH2 RAB2B MYCN INPP4B NAV1 NPM1 HMCN1 MAPKBP1 NTRK2 RAD54L RNF112 HSPH1 PDS5A IGF1R MMP16 LEPR PAK5 PTCH1 KMT2A MTF2 PIK3CB MED14 PAX3 REL KDM5A
Column: 12672_2024_915_MOESM1_ESM.pdf-1-HCAR2

Genes (28): KMT2C PFKP PAX5 IRF4 RABGAP1L PLXNC1 RUNX1 MARK1 MYD88 PALB2 RET NTRK3 HNF1A IGF2 NFKBIA HTT NR1I3 MED19 RAF1 PIK3CD MMP3 MTHFR LMO1 PTEN PPP2R1A KDM5C NBAS RNF19A
Column: 12672_2024_915_MOESM1_ESM.pdf-1-HDGFRP3_H

Genes (27): PBRM1 IRF6 PIK3CG HNF4A RFC1 NUDT13 NFXL1 MPL PGBD1 IKBKE KMT2D NR4A3 MYO10 MARK3 RAC1 LNPEP PMS1 RWDD1 PTK2 PAPOLG MEF2B PRDM1 MTOR KDM6A HYOU1 NBEAL1 RNF43
Column: 12672_2024_915_MOESM1_ESM.pdf-1-HERC6

Genes (26): NRAS IARS1 MTR RAD21 MRE11 RYBP MYOD1 PIK3R1 PDCD1 HOMER1 NKAP PTPN11 MAX NUP85 PAQR8 PMS2 MAP3K1 KPNA4 PGR ROBO1 IRF8 IKZF1 RAP2B NBN MEIS1 LONRF3
Column: 12672_2024_915_MOESM1_ESM.pdf-1-HEY1

Genes (26): IRS2 PNO1 NCOA6 KPNB1 KEAP1 PTPN4 RARA PREX2 NUP93 RYR2 MEN1 MRPL19 PARD6B NRG1 IL10 RHOA NKX2-1 MYOM1 ROS1 ICOSLG RAD50 LRP2 PIK3R2 HRAS MTRR MCL1
Column: 12672_2024_915_MOESM1_ESM.pdf-1-HGF

Genes (27): SASH1 POLA1 NLRP7 NRG4 PRKAR1A PDE4D PIK3R3 KIAA1210 MUTYH MET PTPRD RHOT1 IL13RA1 MDC1 NCOR1 KRAS RPF2 MZT2A ITGAL HSD17B11 OSBP ID2 RAD51 RASA1 MAP3K4 MS4A13 PHF20
Column: 12672_2024_915_MOESM1_ESM.pdf-1-HIST1H1C_H

Genes (15): VHL SUFU SLC22A2 TNIK SETD2 XRCC2 TRAF7 TMEM126B TBX3 SLIT1 ZNF195 ULK2 SOD2 STAB2 TUBD1
Column: 12672_2024_915_MOESM1_ESM.pdf-2-SCOC

Genes (15): SUGCT SOX17 SF3B1 TECPR2 VSIG10 SLX4 TNKS YAP1 ULK4 TMX1 TRIM24 ZNF2 STAG2 SLC25A1 CLRN3
Column: 12672_2024_915_MOESM1_ESM.pdf-2-SDHA

Genes (14): SOX2 TXNRD1 UMPS WDR5 YLPM1 TNRC18 TRIM25 SUZ12 SLC30A5 ZNF280D STARD4 SMAD2 SFXN4 TENM3
Column: 12672_2024_915_MOESM1_ESM.pdf-2-SDHAF2

Genes (14): ZNF283 TMEM67 SLC31A1 TERT TSC1 YWHAE SYK STAT3 SH2D1A UPF2 SMAD3 TOP1 SOX9 U2AF1
Column: 12672_2024_915_MOESM1_ESM.pdf-2-SDHB

Genes (13): TET1 TSC2 USP11 ZNF367 SMAD4 UBAP2L TOP2B SPEN SLC34A2 SYNE2 TMPRSS15 SHQ1 ZBBX
Column: 12672_2024_915_MOESM1_ESM.pdf-2-SDHC

Genes (15): TET2 SMARCA4 ZBTB40 TAF15 TP53 UBE2E3 SLC35B1 USP34 ZNF711 SPOP TSHR STMN1 SHROOM3 WT1 TMPRSS2
Column: 12672_2024_915_MOESM1_ESM.pdf-2-SDHD

Genes (14): USP9Y SRC XIAP TAOK3 STRBP ZNF805 SIMC1 ZDHHC17 TMTC4 SLC7A8 TP63 TFDP1 UBE4A TSN
Column: 12672_2024_915_MOESM1_ESM.pdf-2-SEL1L3

Genes (15): ZNF91 TFRC SRSF3 TARBP1 XPC SLC9C2 TNFAIP3 UTS2 UBN2 STT3A SIPA1L2 SMO TPH1 ZDHHC2 TTC1
Column: 12672_2024_915_MOESM1_ESM.pdf-2-SEMA3C

Genes (13): ZMYM2 UTY TPM1 TTC6 TBC1D8 ZZZ3 SNX6 STYX UBXN7 SKA3 SRY XPO1 TGFBR1
Column: 12672_2024_915_MOESM1_ESM.pdf-2-SEMA3

Genes (14): UGT1A1 SS18 SLC13A1 TNFSF13B SLCO1B3 XRCC1 TBCD SUCLG1 TTN TRA2A ZMYM4 SOCS1 VEGFA TGFBR2
Column: 12672_2024_915_MOESM1_ESM.pdf-2-SERTAD4

Paper: PMC10917717
